Source: Rummagene, which extracts columns of genes from supplementary tables. Genes are given as human symbols even where the study used another organism, and not in the table's order.

Genes (65): SNRNP200, SUGP1, CRNKL1, SCNM1, HNRNPA3, SF3B6, SF3A1, SF3B3, CWC22, SART1, PRPF4, SF3B2, HTATSF1, CRIPT, KIN, HNRNPU, BUD13, SF3A2, DHX16, PRPF6, PRPF19, HSPA8, EIF4A3, DDX17, HNRNPM, SNRPA1, RBM10, SRRM1, XAB2, IK, RBM39, PNN, EFTUD2, DNAJC8, PHF5A, PRPF8, DDX23, MFAP1, SNW1, GPKOW, U2AF2, SNIP1, AQR, PRPF3, SRSF1, DDX5, RNF113A, U2SURP, BCAS2, DDX42, SF3B5, SMU1, RBM6, CDC40, DDX46, RBMX, HNRNPL, RBM5, CDC5L, SNRNP40, PLRG1, DHX9, SF3A3, RBMX2, PRPF31
Column: Supplemental_Table_S1.xlsx-Supplemental_Table_S1-Supplemental_Table_S1_Predicted_binding_free_energies_of_SF3B1_with_its_candidate_interacting_proteins
Caption: using PRODIGY (Xue et al. 2016). The results are shown in Figure 2B and **Supplemental Table S1**

Paper: PMC10760632
